Source: Rummagene, which extracts columns of genes from supplementary tables. Genes are given as human symbols even where the study used another organism, and not in the table's order.

Genes (9): CDK6, TRAF1, GAPDH, POLA1, CCL20, TIAM1, MCM7, ORC1, TNFRSF12A
Column: 13287_2023_3285_MOESM3_ESM.xls-Sheet1-Primer
Caption: manufacturer's instructions, cDNA was synthesized by reverse transcription using a reverse transcription kit (Takara RR0**3**)  Additional file 3. Table S3: Details of all primer sequences

Paper: PMC10068170
